Source: Rummagene, which extracts columns of genes from supplementary tables. Genes are given as human symbols even where the study used another organism, and not in the table's order.

Genes (51): ADAM19 ADGRG6 AGER AP1S2 ARMC2 ASTN2 BMP6 CCDC38 CCDC91 CDC123 CFDP1 EFEMP1 ENSA FAM13A GSTCD HDAC4 HHIP HLA-DQB1 HSD17B12 HTR4 KANSL1 KCNE2 KCNJ2 KCNS3 LHX3 LRMDA LRP1 LTBP4 MECOM MFAP2 MMP15 MN1 NCR3 NPNT PID1 PRDM11 PTCH1 RARB RBM19 RIN3 SPATA9 TBX3 TEKT5 TET2 TGFB2 THSD4 TNS1 TRIP11 TSEN54 WWOX ZKSCAN3
Column: NIHMS71102-supplement-Supplementary_Tables_3__4__10_and_12.xlsx-SuppTable4ab-Unnamed_3
Caption: significant (P<5x10-8) association with one or more of FEV1, FVC or FEV1/FVC (Table 1, **Supplementary Table 3**)

Genes (31): ABLIM3 ADAM19 ADGRG6 AGER AHNAK C1GALT1 CCDC91 CFDP1 CHRM3 CISD3 CYFIP2 DNLZ EEFSEC EFCAB5 FAM13A GSTCD KANSL1 LRP1 LST1 LTBP4 MMP15 MYPN NPNT QSOX2 RIN3 RSRC1 THSD4 TNS1 TRIP11 TSEN54 ZGPAT
Column: emss-71102.nxml--Nearest_gene_s

Paper: PMC5326681
